Paper: PMC5461351
Gene lists read by software from the paper's tables and supplementary files (Rummagene). Names were converted to human gene symbols, whatever the organism studied; row order is not kept.

Column: fcimb-07-00231.nxml--Gene_name
Caption: We performed a functional genomic screen using a siRNA library against 7**1**  Host genes required for intracellular B. thailandensis proliferationABL1AKT1/PKBAKT2/PKBBAURKAAURKCCALM1CAMK1GCAMK2ACAMK2BCAMKK2EPHA3EPHB2ERBB3/ cErbB3HK1HK2HK3INSRRITPKA/IP3KAKDRMAST3PAK3PIK3R1PIK3R5/P101-PI3KPIP5KIAPIP5K2BPKN3PRKCHPTK7PRKACB/PKA C-βPCK1STK11/LKB1STK35/CLIK1STK38L/NDR1STK4TYRO3
Genes (25): CAMKK2, EPHB2, INSRR, AURKC, PIP4K2B, PTK7, CAMK1G, HK2, HK1, PAK3, PRKCH, CAMK2A, HK3, AURKA, STK4, KDR, MAST3, CALM1, ABL1, PKN3, PIK3R1, TYRO3, CAMK2B, PCK1, EPHA3

Column: DataSheet1.DOCX-0-Plate_8
Caption: We performed a functional genomic screen using a siRNA library against 7**1**  Click here for additional data file
Genes (148): PBK, AKT1, EIF2AK3, PXK, SIK2, MELK, TWF1, IRAK1, PDK4, EPHA10, BMPR1A, NME5, VRK1, PIK3C2B, NAGK, PDGFRL, SGK1, HIPK4, TRIO, RPS6KB2, BRDT, PFKFB2, SNRK, TAOK3, PKN1, LATS1, VRK3, PIK3CG, PDGFRA, GOLGA5, AURKC, ADPGK, DYRK4, PDK2, INSRR, KIT, AK1, HCK, EEF2K, CAMK2G, ANKK1, MAP3K9, UCKL1, HUNK, DGKB, IP6K3, CDK17, MAP3K6, PAK2, CDK18, MAP3K20, LMTK3, IGF2R, BMP2K, IRAK4, CLK1, CLK3, TSSK6, MAPK15, STK17B, AK7, PIKFYVE, PRKCE, DDR1, MAPKAPK5, STK25, TNNI3K, TRPM6, TGFBR3, PIK3CA, EPHA5, CHUK, TPK1, EIF2AK4, CKS1B, TWF2, PRKG1, JAK1, PKLR, PIK3C3, WNK4, STK32A, CLK4, NEK4, PIM3, MET, GTF2H1, IKBKG, NRK, MKNK2, CAMK4, PAPSS2, PRPS1L1, PNCK, FGFR3, RPS6KA1, CDC7, CDK15, RIPK2, ITPKC, FYN, EPHB1, PFKP, MAGI3, GUCY2D, GUCY2C, STK24, MAP4K1, PHKB, MARK4, DLG2, INSR, PIK3CD, DYRK1A, NEK11, SGK2, PSKH1, CHKA, MAK, CKMT1B, CSNK1G1, CALM1, PIK3C2A, NEK2, MYLK2, PRKAA1, NME2, SRC, PFKFB1, ROCK2, NPR2, MTOR, MAP3K5, NME6, PAK5, EPHA6, CSNK1A1, CDK14, ETNK1, RPS6KA4, CHEK2, PRKCH, PAK3, RIOK1, BMX, CAMKK2, RIOK2, CMPK1
